Source: Rummagene, which extracts columns of genes from supplementary tables. Genes are given as human symbols even where the study used another organism, and not in the table's order.

Genes (81): BAZ2B BMP3 DLX1 DNMT1 EHMT2 ERBB3 FGF16 FOXD3 FOXF1 FOXI1 FOXI2 FOXL2 FOXO3 FOXP4 HAND1 HMBOX1 HOXB2 HOXD3 KDR KLF14 KLF3 KLF7 LEFTY2 MAPK10 OTX1 OTX2 PAX5 PAX9 POU2F3 POU3F3 PRDM10 RFX3 RFX4 SHOX SIRT2 SIRT3 SIRT4 SIRT6 SMAD1 SMAD4 SMAD5 SNAI2 SOX8 SOX9 SP9 STAT5A STAT5B TBL3 TBX1 TBX2 TBX3 TBX6 TCEA1 TCEA2 TFG UHRF1 WNT5A WNT5B ZBTB10 ZBTB24 ZIC4 ZKSCAN1 ZNF155 ZNF160 ZNF2 ZNF226 ZNF227 ZNF235 ZNF431 ZNF532 ZNF583 ZNF585B ZNF595 ZNF665 ZNF71 ZNF710 ZNF726 ZNF729 ZNF808 ZNF91 ZNF98
Column: NIHMS1667155-supplement-6.xlsx-F-_Pluripotency_embryo_blasto-name
Caption: compositi chordati Botrylli, a morphogenetic atlas of sexual and asexual development (Tables S1, S2, **S3**)

Paper: PMC7949349 (part 3 of 3)
